Source: Rummagene, which extracts columns of genes from supplementary tables. Genes are given as human symbols even where the study used another organism, and not in the table's order.

Genes (9): APP, FYN, HSPA4, LRRK2, PRKN, SLC6A3, SNCA, STUB1, UCHL1
Column: 41598_2021_Article_95889.nxml--WT-human
Caption: other protein by PPI network. From the BLAST result, it is found that mutation G5**1**  The associating proteins of \documentclass[12pt]{minimal} \usepackage{amsmath} \usepackage{wasysym} \usepackage{amsfonts} \usepackage{amssymb} \usepackage{amsbsy} \usepackage{mathrsfs} \usepackage{upgreek} \setlength{\oddsidemargin}{-69pt} \begin{document}$$\alpha $$\end{document}α-Synuclein for all the six sequential models are listedAnnotationsSNCASLC6A3PINK1PARK7PARK2MAPTLRRK2DYRK1AAPP

Genes (9): APP, DYRK1A, LRRK2, MAPT, PARK7, PINK1, PRKN, SLC6A3, SNCAIP
Column: 41598_2021_Article_95889.nxml--E46K-fast

Genes (9): ATP13A2, DYRK1A, LRRK2, MAPT, PINK1, SLC6A3, SNCA, SNCAIP, TH
Column: 41598_2021_Article_95889.nxml--A53T

Genes (8): APP, LRRK2, MAPT, MECOM, PARK7, PINK1, PRKN, SNCA
Column: 41598_2021_Article_95889.nxml--Unnamed_6

Genes (9): APP, CHM, DYRK1A, MAPT, PARK7, PINK1, SLC6A3, SNCAIP, TH
Column: 41598_2021_Article_95889.nxml--Unnamed_8

Genes (9): APP, DYRK1A, LRRK2, MAPT, PARK7, PINK1, PRKN, SLC6A3, SNCA
Column: 41598_2021_Article_95889.nxml--Unnamed_10

Paper: PMC8358055
